Paper: PMC10983685
Source: Rummagene, which extracts columns of genes from supplementary tables. Genes are given as human symbols even where the study used another organism, and not in the table's order.

Column: 40104_2024_Article_1006.nxml-Table_1-Gene_name
Genes (6): BCO2, IGFBP2, HSPB2, CRYAB, TIMP3, TKT

Column: 40104_2024_1006_MOESM1_ESM.xlsx-Table_S4-Unnamed_3
Genes (129): GRID2, SLC4A9, RNF114, TIMP3, ZNF830, LPCAT2, TMEM131L, RPS6KA6, ATP6V0A1, LARGE1, MRPS16, NRG2, DDRGK1, MRPS25, RAMP2, TGS1, SERPINA10, SLC6A2, CNTN1, B4GALT5, IFNAR1, EEFSEC, DCLK2, TAFA5, SNAI1, XAF1, CNTNAP1, FGD5, MTNR1B, MND1, HPGD, DIP2B, SYN3, JARID2, LRBA, SRA1, CLUH, PEDS1, PAFAH1B1, NCAM2, SLC9A8, DUS2, SLC12A4, PARK7, PTPN1, TRH, PTCHD4, GUCY1B1, CHCHD3, SEMA3A, OPCML, CNTN5, NTNG2, CCSER1, TYW3, PSMC3IP, GLRA3, EIF4EBP3, APBB3, PLXNB2, RBSN, MBD5, RBMS3, MOCS3, CCNF, HBEGF, DPM1, MALRD1, LRFN5, NAGLU, PTPN13, VWF, SLC15A1, FSTL5, COASY, CCR10, DLG5, TNFRSF9, ANO2, CYP7B1, CEBPB, TAS2R4, PLXDC2, PSD2, PFDN1, ANKHD1, BHLHE22, SLCO4A1, GPC5, AKR1D1, JADE1, TUBG1, IL10RB, DPEP2, DTNBP1, ADNP, SETDB2, CNTNAP5, DOCK3, MGAT1, PARD6B, SPATA2, ERRFI1, LMO7, KCNMA1, PURA, PRRC2C, ADGRL2, UBE2V1, MGLL, SDHB, CCDC91, EZH1, ODF2L, MLX, IGFBP2, SNTG1, NR2C2, GPC3, KCNG1, VPS25, GIGYF2, IL4I1, DDX28, NPY2R, PCDH17, RIPOR3, SHISAL2A, ADGRL3

Column: 40104_2024_1006_MOESM1_ESM.xlsx-Table_S5-Unnamed_3
Genes (167): DLAT, RIPOR3, DDX28, FEZ1, PSD2, TSNARE1, PCSK2, PITPNM3, CNTN1, XAF1, TAFA5, SUV39H1, CDH9, TUBG1, NAGLU, TDRD3, FBXO39, TECRL, RPS6KA6, SLCO4A1, ADNP, PSMC3IP, PARK7, SDHD, NDUFA9, NCAM2, PROX1, NRG2, FGD5, EZH1, NFASC, IL4I1, WSCD1, WDR13, MSH4, AUTS2, MED31, SDHB, LPCAT2, KDM3B, CNTNAP1, RNF114, KCNMA1, PRMT8, PARD6B, DIXDC1, RPL27, MRPS25, RAMP2, MPP2, TRH, ZNF711, APOOL, LHX8, SIK2, RAB28, CCL1, EPAS1, TMCC1, CRYAB, PSME3, DCP1A, DOCK3, LRFN5, BECN1, DIAPH2, DUS2, PCDH17, ARFGEF1, PIH1D2, CDX4, TEX12, WAS, KCNG1, SLC12A4, G6PC1, CDC23, UCN3, RUNDC1, MRC1, SLC6A2, HSPB2, TNFRSF9, B4GALT5, CNTD1, KIAA0753, NUDT3, TAS2R4, CFAP68, SLC9A8, PTGES3L, RPS10, VIM, MLX, KLHL2, SPATA2, NBR1, BRF1, BRCA1, JADE1, SLC44A5, NFATC3, DPM1, ERRFI1, ADCY2, GPC3, CCR10, RHOA, CPEB2, TCERG1L, SPTLC3, TNS1, BCAP31, PTPN1, DAB1, KCNA5, EGR1, GRID2, PKNOX2, BCO2, IFI35, TBC1D25, CHST11, VPS25, LDB2, TAFAZZIN, TXNDC17, SLC13A5, JAKMIP2, LARGE1, NR2C2, NEBL, GFRA3, RABGGTB, HPGD, RND2, SLC22A7, TKT, UBE2V1, GPX1, COG5, TSPAN9, AARSD1, MRPS16, RBSN, PEDS1, SNAI1, VPS11, PTS, PAFAH1B1, FDXACB1, TTBK1, C11orf52, COASY, DIAPH3, CEBPB, FAM20C, DPEP2, MBD5, ANO2, SETDB2, CTNNBL1, VAT1, GNAT3, MOCS3, REEP2, IL18

Column: 40104_2024_1006_MOESM1_ESM.xlsx-Table_S6-Unnamed_3
Genes (173): PLEKHG5, NDUFA9, C11orf52, EIF4EBP3, CNKSR1, CPA6, PURA, PSD2, TSNARE1, G6PC1, BECN1, EZH1, SLC44A5, CNTD1, CNTNAP1, CDC23, JAKMIP2, SLC38A8, PSMC3IP, AP2B1, NECAB2, RAMP2, PLRG1, C8orf34, ODF2L, DNAAF1, ANKHD1, MYDGF, PITRM1, TEX12, GAS7, DPP9, IFI35, PAFAH1B1, SH2D4B, PTCHD4, TMEM233, UHRF1, TNFAIP1, MANBA, TLL1, HPGD, GRIK4, BRCA1, GFRA3, RND2, COASY, AKR1D1, NAGLU, EDNRA, SLC6A2, KCNA5, GRID2, NCAM2, ATP2B4, DLC1, CFAP68, ACSL1, ANO2, SLC10A7, DPEP2, SRA1, GSG1L2, PKD2, PLXNB2, APBB3, HSDL1, CEP85, RUNDC1, TYW3, CCR10, CD8A, SLC12A4, SETDB2, CARMIL3, GUCY1B1, WSCD1, DHRS4, VAT1, ARAP2, NLK, TNFRSF25, ATP8B3, CDC42BPA, ADAMTS3, ATP6V0A1, GLRA3, PIH1D2, PFKP, EVC2, CXXC4, PABIR1, KCNMA1, DUS2, SLC13A5, PRMT8, GALNT7, XAF1, DHRS7C, DLAT, TBC1D4, GALNTL6, NCAPG, ACER3, KDM4B, SPP1, PCDH15, ADAMTS14, PTPRN2, CNTNAP5, AARSD1, CRYAB, KDM3B, DIXDC1, FDXACB1, LRFN5, TDRD3, ARHGAP18, REEP2, COL26A1, CHST8, FEM1A, SLC4A9, DYNC2H1, DLG5, EGR1, VPS25, PGR, HSPB2, PFDN1, TICAM1, CLUH, LCORL, PTS, PABIR2, KDM3A, DNAH5, POU4F2, GLP2R, SDHD, MPP2, TMEM97, SLCO4A1, CDH18, KCNH5, KDM7A, NPY2R, PEDS1, KLF6, PSME3, PRMT9, IL18, NRG2, PTGES3L, CRYZ, CASZ1, RPL27, NBR1, SLC2A14, HSF4, CEBPB, DDX28, PCDH17, HBEGF, WSB1, GPC5, MBTPS1, MLX, BCO2, TUBG1, TIPE1, IFT20, PHF11

Column: 40104_2024_1006_MOESM1_ESM.xlsx-Table_S7-Unnamed_3
Genes (164): KCNMA1, PLCL2, GUCY1B1, CNTN5, PIH1D2, IDS, CNTD1, PRMT8, MRPL4, AKR1D1, IFI35, BHLHE22, CLUH, NKAIN3, LRBA, PTPN1, SLC9A8, SLC6A6, CTNNA3, ODF2L, UQCRC2, DDX28, RIPOR3, SNAI1, DLAT, CFAP68, CEBPB, PLEKHG5, PRMT9, TSPAN9, LRFN5, SETDB2, LPCAT2, PTCHD4, CDH9, TMEM131L, EVI5L, PARP4, PARK7, MND1, MANBA, CDH18, FAM168A, KCNIP4, TYW3, CADPS2, PURA, CDC23, CD3D, HHIP, SYBU, MAGI2, PTS, NTF3, EDNRA, SDHB, PSMC3IP, NBR1, PEDS1, MLX, CCR10, CRYM, PSD2, PKNOX2, HPGD, HSPB2, NCAM2, UBL3, CDKL2, JADE1, JAKMIP2, GFRA3, MPP2, VPS25, VWF, TAFA5, CSMD1, TSNARE1, ZP2, PTGES3L, CRYAB, BECN1, PAFAH1B1, DIXDC1, UBE2V1, DDX60, EZH1, RPL27, PSME3, TUBG1, MGAT1, GRID2, DUS2, C3, CCSER1, XAF1, SEMA5A, ANAPC10, CD3E, DLC1, SLCO4A1, ERRFI1, NTSR1, BRCA1, ADAMTS14, EXOC1, PACC1, CEP135, PFDN1, DLG5, KCNH5, GRIK4, SCARA5, ANO2, MRPS16, NAGLU, SLC10A2, VAT1, SFRP2, RAMP2, SLC2A14, RAP1GAP, FEZ1, GIGYF2, FDXACB1, TNFRSF25, CYP7B1, WASF3, RUNDC1, C11orf52, GPC3, CASZ1, LARGE1, RNF114, NPY2R, TEX12, SLC6A2, SLC12A4, AARSD1, CNTNAP1, ATP6V0A1, CHST8, BCO2, ZW10, PCDH17, RND2, CRYZ, SYN3, GPC5, DPEP2, VPS11, G6PC1, AFF2, B4GALT5, ATP2B4, SLC13A5, COASY, C6orf58, NRG2, ANKS4B, SDHD, IL18, MALRD1, SPATA2

Column: 40104_2024_1006_MOESM1_ESM.xlsx-Table_S8-Unnamed_3
Genes (144): NTF3, PRMT8, SDHD, TUBG1, GALNTL6, CCNF, SLC2A14, PCDH17, DHRS4, BCO2, MAP6, CDH18, GPC5, CRYBB1, QRFPR, BRCA1, FSTL5, ARHGAP8, DPEP2, MZT1, NAGLU, DIAPH2, UQCRC2, DCLK2, UBE2V1, EZH1, SLC9A8, KCNMA1, PSD2, GCNT3, IL18, B4GALT5, WSB1, CRYAB, DLAT, DDX28, LRAT, CCR10, ARAP2, EPHB6, VWF, TEX12, NCAM2, CD9, NRG2, TMEM97, RUNDC1, PSMC3IP, ANO10, RND2, TMEM131L, PTS, CFAP68, SNAI1, MND1, TYW3, ATP6V0A1, DLG5, AARSD1, DICER1, CARMIL3, PTCHD4, CDC23, G6PC1, AFF2, LYRM9, JADE1, RPL27, SETDB2, ATF3, GPC3, NBR1, CHST8, CLUH, RNF114, JAKMIP2, MNT, PURA, TBX15, C6orf58, GRIK4, ANAPC10, WDFY3, LRBA, DUS2, NPY2R, RAMP2, SLC10A7, ATP2B4, VPS25, ADAMTS3, BECN1, SCARA5, FGF14, BNIP2, SLITRK6, PTGES3L, PIH1D2, NLK, SPATA2, GTF2A2, PHKB, IFI35, CNTN5, MLX, GFRA3, MPP2, LRFN5, ANO2, PAFAH1B1, KCNA5, MALRD1, SLC12A4, DIXDC1, ANKS4B, TNFAIP1, CNTD1, KCNH5, COASY, PEDS1, CRYM, SLCO4A1, ODF2L, GUCY1B1, SFRP2, CNTNAP1, VAT1, TAFA5, RAP1GAP, FDXACB1, ERI1, IFT20, HSPB2, TSNARE1, NPEPPS, PSME3, PCDHAC1, PHF11, NOS2, AKR1D1, HGF, C11orf52, CRYZ, GRID2

Column: 40104_2024_1006_MOESM1_ESM.xlsx-Table_S9-Unnamed_3
Genes (182): CFAP68, DLC1, PTS, SCARA5, PCDH17, BRCA1, PGR, MED31, PITPNM3, PADI1, GUCY1B1, DIXDC1, FAT3, PTCHD4, ANKS4B, XAF1, BCLAF1, SPATA2, UQCRC2, BCO2, HSDL1, PRR5, MTNR1B, CSMD3, PTGES3L, IL18, PADI2, PSME3, C11orf52, SLCO4A1, SLC12A4, CRYZ, SNAI1, HSPB2, SDHD, GPC5, DMRTA2, RELN, CPA6, NBR1, PTPN1, BECN1, KIAA0753, TEKT1, BHLHE22, FAF1, PDE7B, TAS2R4, TRIM2, HPGD, CNTNAP1, RAB28, CASZ1, CCNF, AFF2, DLAT, KPNB1, DAB1, CACNA2D1, DNAH5, EZH1, LRFN2, CTNNA3, SIK2, PIEZO2, ADAMTS14, DPEP2, NECAB2, PCDHAC1, PPP4R4, LDB2, CHST8, PAFAH1B1, NCAM2, RNF114, ZP2, PIH1D2, NRG2, IL4I1, CLPTM1, KCNH5, CRYM, NAGLU, VPS25, PARD6B, ACSL1, TMEM131L, DHRS4, SLC10A2, ARAP2, C8orf34, RND2, VPS11, NAALADL2, TSNARE1, RPL27, SLC13A5, SDHB, G6PC1, KLHDC7A, FBXO39, TAFA5, CNTD1, VAT1, SYBU, MRPS16, TDRD3, MBD5, SLC38A8, B4GALT5, COL26A1, TNKS, FDXACB1, EPC2, PKNOX2, CARMIL3, PHF11, MPP2, MALRD1, SFRP2, PSD2, TBCK, RUNDC1, GPC3, DLG5, CCL1, TXNDC17, DDX28, CDH18, STK32B, CD3D, MGAT1, IFI35, ODF2L, MBTPS1, SETDB2, AKR1D1, NPEPPS, PSMC3IP, SLC9A8, ATP2B4, WSCD1, MND1, UBE2V1, GMIP, TUBG1, GRIK4, CEBPB, CNTN1, CCR10, KCNMA1, TENM3, CRYAB, KLF6, SMG1, PEDS1, IGSF21, ATP8B3, TEX12, AARSD1, SERPINA10, PREX2, NPY2R, PRMT8, GRID2, LRFN5, TYW3, ERRFI1, MLX, FSTL5, RAMP2, CD9, DOCK3, COASY, FEZ1, DNAAF1, LARGE1, ZW10, RIPOR3, CPNE4, DUS2, ATP6V0A1

Column: 40104_2024_1006_MOESM1_ESM.xlsx-Table_S10-Unnamed_3
Genes (158): TXNDC17, CDH18, JAKMIP2, TGFB1, ZNF302, GRIK4, BCO2, SPATA2, SELENOW, DLAT, INPP4B, AKR1D1, RIPOR3, CRYAB, CCR10, CNTNAP5, TAS2R4, NDUFA9, PSME3, PCDH17, DHRS7C, CLPTM1, ATP2B4, CNTD1, SLCO4A1, PAFAH1B1, FBXO39, PKNOX2, SLC44A5, SETDB2, SLC6A2, MSN, GSG1L2, TSPAN9, TYW3, PTGES3L, SCARA5, BECN1, FEZ1, PITPNM3, ANGPT1, NCAM2, GTF2A2, SMTNL2, NPY2R, KPNB1, AARSD1, SERPINA10, PARD6B, VAT1, TEX12, MLX, RUNDC1, CHST8, TTC29, PPP4R4, ZFAT, TMEM131L, KCNH5, HSPB2, EGR1, RND2, BRCA1, TRIM2, CEBPB, IFI35, GRID2, DDX28, PTCHD4, MED31, DLC1, MND1, RABGGTB, TEKT1, PRMT8, CLUH, DLG5, SNAI1, KCNMA1, EZH1, BNIP2, VWF, GCNT3, G6PC1, GPC3, PARP4, RAMP2, TDRD3, PHF11, PTS, KDM3B, ZCCHC24, NTF3, LHX8, ODF2L, DIXDC1, GPC5, KCNIP4, SLC10A7, ANO2, GUCY1B1, MPP2, PEDS1, TSNARE1, NTSR1, AFF2, DPEP2, PSMC3IP, CDC23, CASZ1, ARAP2, PSD2, XAF1, GLP2R, BHLHE22, PLCL2, HPGD, KIAA0753, SIK2, C11orf52, PRR5, SLC13A5, LRFN5, SLC12A4, NCAPG, GFRA3, PIH1D2, COASY, TUBG1, SFRP2, NRG2, VPS25, RNF114, FDXACB1, TAFA5, GPM6A, SDHD, SLC4A11, PTPN1, DUS2, REEP2, GAS7, LPCAT2, NAGLU, TENM3, NPEPPS, NBR1, IL18, VPS11, RPL27, CFAP68, UBE2V1, CHST11, ANAPC10, SLC9A8, B4GALT5, MGAT1, CNTNAP1

Column: 40104_2024_1006_MOESM1_ESM.xlsx-Table_S11-Unnamed_3
Genes (144): HDX, COG5, NRG2, C11orf52, PCDH7, NCAM2, RBSN, IFI35, CCDC91, IL4I1, PSME3, PITPNM3, SLC15A1, G6PC1, TMCC1, CHST11, NPY2R, BRCA1, AKR1D1, PRRC2C, AARSD1, SLC6A2, DDX28, CNTD1, PAFAH1B1, GLRA3, PTCHD4, SLC9A8, CCNF, PLCL2, VPS25, SDHD, GRIK4, SERPINA10, RIPOR3, DHRS4, MED31, PPP4R4, MALRD1, PIH1D2, NAGLU, PLXNB2, NTF3, PEDS1, NDNF, ODF2L, CNTNAP1, TMEM233, JARID2, KCNMA1, SLC12A4, FDXACB1, DLAT, TMEM131L, SNAI1, PRMT8, CCR10, CRYAB, CDKAL1, VAT1, HSPB2, CEBPB, COASY, SLC44A5, FGD5, PTPN1, IL18, SETDB2, ANO2, BECN1, TUBG1, NDUFA9, LHX8, SLC13A5, SPATA2, SMTNL2, SEMA3A, MLX, PACC1, CCDC92B, TAS2R4, KLF6, ADAMTS14, LRFN5, GPC3, CNTNAP5, CASZ1, RUNDC1, ARAP2, ATP6V0A1, RND2, TEKT1, WSCD1, C6orf58, RPL27, BCO2, MRPS25, UBE2V1, DIXDC1, TEX12, DNAH5, PSD2, TXNDC17, ANAPC10, CARMIL3, COL26A1, DTNBP1, TSNARE1, DYNC1H1, CPNE4, CNTN1, EZH1, PCDH17, LPCAT2, SLC37A1, CTNNA3, VWC2, PTGES3L, B4GALT5, PSMC3IP, TAFA5, CLUH, PFDN1, NBR1, SLCO4A1, NR2C2, RAP1GAP2, KIAA0753, DUS2, PTS, RAMP2, TDRD3, PURA, RNF114, DPEP2, FBXO39, MED27, GUCY1B1, PARP4, CFAP68, MPP2, XAF1, KCNA5, TRH

Column: 40104_2024_1006_MOESM1_ESM.xlsx-Table_S12-Unnamed_3
Genes (152): RABGGTB, FMR1, CDX4, AFF2, CDS1, SLCO4A1, CCR10, GRID2, RAMP2, PARP4, SNAI1, TAFA5, TMEM150C, CADPS2, PSD2, NCAM2, RAP1GAP2, SGCG, VPS25, CEBPB, SLC44A5, SLC6A2, SDHD, NRG2, MLX, ERRFI1, TFCP2, DPEP2, DLC1, SPATA2, TSNARE1, ANKS4B, LDB2, GFRA3, TENM3, WTIP, RIPOR3, ZP2, SLC4A9, MANBA, CDKL2, TYW3, DLAT, PADI2, C8orf34, AKR1D1, PIH1D2, BMAL2, SDHB, SLC10A7, SRA1, CHST8, ATP2B4, CXXC4, HGF, SLC11A2, CLUH, GLRA3, CFAP68, TECRL, MMRN1, TUBG1, DIXDC1, GUCA2B, SLC13A5, WSCD1, ODF2L, CCNF, MYBBP1A, SPNS2, CNTNAP1, NAGLU, DUS2, GPM6A, DISP3, SLC9A8, CDC23, RNF114, COASY, NDNF, HSPB2, XAF1, DPP7, KCNMA1, SETDB2, PFKP, CCL1, FGF14, PTPN1, UBE2V1, DIAPH3, PRMT8, PAFAH1B1, EZH1, ATP6V0A1, FDXACB1, GRIK4, PARK7, ACSL1, DDX28, CDH18, SH2D4A, MRPS16, LRFN5, SCLT1, CRYM, APBB3, PACC1, CSRNP2, LHX8, CRYAB, MGAT1, HBEGF, PEDS1, JAKMIP2, FEZ1, DLG5, ANKHD1, ARAP2, C11orf52, PSPC1, TNFRSF9, DMRTA2, VPS11, MAPK10, FAF1, PER3, CRYZ, B4GALT5, PTPN14, CCSER1, ANGPT1, SLC12A4, GPC3, EIF4EBP3, UQCRC2, KCNH5, PCDH17, GUCY1B1, PFDN1, PKNOX2, IL18, FAT3, GPI, CCDC92B, KLF6, VAMP3, PSMC3IP, COL26A1, KCND2, LETMD1, HPGD
